Gene lists read by software from the paper's tables and supplementary files (Rummagene). Names were converted to human gene symbols, whatever the organism studied; row order is not kept.

Genes (6): GAPDH IL13 IL4 NOS1 NOS2 NOS3
Column: jcbn-51-68.nxml--Target_gene
Caption: instructions. The primer sets and PCR conditions in this study are detailed in Table **1**  List of primers and RT-PCR conditionsNOS1NOS2NOS3IL-4IL-13TGF-βGAPDH

Paper: PMC3391866
